Gene lists read by software from the paper's tables and supplementary files (Rummagene). Names were converted to human gene symbols, whatever the organism studied; row order is not kept.

Genes (2309): AAK1, AASDH, ABCA2, ABCA3, ABCB4, ABCB7, ABCB8, ABCC3, ABCC4, ABHD14A, ABHD14B, ABHD8, ABI3BP, ABRAXAS2, ABTB1, ACADS, ACAP1, ACBD4, ACE2, ACLY, ACSF3, ACSL5, ACTN1, ACTR1B, ACVR1C, ACVR2A, ADAM12, ADAM15, ADAM23, ADAMTS18, ADAMTS19, ADAMTS3, ADAMTSL2, ADAMTSL4, ADAP2, ADARB1, ADCK2, ADCK5, ADCY5, ADCY7, ADCYAP1R1, ADGRE2, ADGRG1, ADGRG5, ADGRL1, ADGRL2, ADIRF, ADNP, ADPRHL1, ADSS1, AFF2, AFG2A, AGAP3, AGGF1, AGK, AGPAT2, AGPAT3, AGRN, AGTRAP, AHCYL2, AHDC1, AHNAK2, AIF1, AIM2, AK2, AKAP10, AKAP5, AKIRIN2, AKT1, ALDH1L1, ALDH3B1, ALDOA, ALDOC, ALG12, ALG8, ALK, ALKBH4, ALKBH7, ALOX15, ALOX5, ALOX5AP, ALPK1, ALPL, AMDHD2, AMOTL2, ANAPC1, ANAPC11, ANAPC2, ANAPC7, ANKIB1, ANKMY2, ANKRD12, ANKRD17, ANKRD22, ANKRD36, ANKRD36C, ANKRD9, ANO7, ANP32B, ANPEP, AOAH, AP1G1, AP2A2, AP2B1, AP3B1, AP4B1, AP4M1, APBB1, APBB1IP, APC, APLNR, APOB, APOBEC3G, APOD, APOL1, APOL2, APOL4, APOL6, AQP5, ARAF, ARAP2, ARF1, ARFGAP1, ARFGEF3, ARGLU1, ARHGAP10, ARHGAP12, ARHGAP15, ARHGAP25, ARHGAP28, ARHGAP30, ARHGAP33, ARHGAP40, ARHGAP9, ARHGDIB, ARHGEF10L, ARHGEF16, ARHGEF17, ARHGEF37, ARHGEF6, ARID2, ARID4A, ARID4B, ARL15, ARL2, ARL4C, ARMH3, ARPC2, ARPP21, ARRDC1, ARRDC2, ARRDC3, ARSA, ART3, ARVCF, ASAP3, ASB1, ASCC3, ASH1L, ASL, ASMTL, ASPSCR1, ASTE1, ASXL2, ATAD2B, ATAD3A, ATF6, ATF7IP, ATG4B, ATG9A, ATIC, ATOH8, ATP11B, ATP13A1, ATP13A2, ATP13A4, ATP1A2, ATP2A3, ATP2B1, ATP5F1D, ATP6AP1, ATP6V0A2, ATP6V0E2, ATP6V1B1, ATP6V1B2, ATP6V1C2, ATP8A2, ATRNL1, ATRX, AURKAIP1, AXL, B2M, B3GALT2, B3GAT3, BAD, BAHCC1, BAHD1, BAIAP2, BANK1, BAZ1A, BAZ1B, BBLN, BCAR1, BCAR3, BCAT2, BCL11B, BCL2L1, BCL9, BCL9L, BCR, BDP1, BEND6, BEX3, BIN2, BIN3, BLNK, BLVRB, BMAL1, BMP2K, BMS1, BNIP3, BOC, BOD1L1, BOP1, BORCS8, BPTF, BRAP, BRAT1, BRD10, BRD7, BRF1, BRICD5, BRMS1, BRMS1L, BRWD3, BSG, BTAF1, BTBD10, BTBD2, BTK, BTN2A2, BTN3A1, BTN3A2, BTN3A3, BTNL9, BTRC, C11orf68, C11orf96, C12orf57, C19orf25, C19orf47, C1orf159, C1orf198, C1orf226, C1orf54, C3AR1, C6orf62, C7, C9orf152, CACFD1, CACNA1H, CACNB3, CACNG4, CACTIN, CADPS, CAMK4, CAMSAP3, CAPN15, CARD10, CARD16, CARD19, CARD8, CARMIL2, CARS2, CASKIN2, CASP1, CASP10, CASP4, CASP7, CASP8, CASTOR1, CASZ1, CAVIN1, CAVIN3, CBX7, CCAR1, CCDC102B, CCDC106, CCDC107, CCDC141, CCDC152, CCDC174, CCDC22, CCDC47, CCDC91, CCDC92, CCDC93, CCDC9B, CCL19, CCL2, CCL5, CCN5, CCNB3, CCND2, CCND3, CCNO, CCR1, CCR2, CCR5, CD101, CD151, CD163L1, CD180, CD1D, CD2, CD207, CD209, CD22, CD226, CD244, CD27, CD274, CD276, CD320, CD37, CD3D, CD3E, CD3G, CD48, CD52, CD53, CD6, CD69, CD79A, CD81, CD82, CD83, CD84, CD86, CD8A, CD96, CDC42BPB, CDC42EP1, CDC5L, CDH23, CDIPT, CDK12, CDK13, CDKAL1, CDKN1A, CDKN2AIP, CDPF1, CDV3, CEACAM7, CEMIP2, CEP135, CEP170B, CEP295, CEP350, CERS5, CFH, CFHR3, CFI, CGAS, CHAD, CHADL, CHAMP1, CHD1, CHD2, CHD5, CHD8, CHEK2, CHERP, CHLSN, CHODL, CHPF, CHPF2, CHST12, CHST15, CHST3, CHST7, CHSY1, CIAO3, CIART, CIC, CILP, CKB, CKLF, CLCN7, CLCNKB, CLEC10A, CLIC5, CLNK, CLUH, CMTM4, CMYA5, CNNM3, CNOT12, CNTN1, COA7, COBL, COG5, COIL, COL11A2, COL14A1, COL1A2, COL23A1, COL24A1, COL3A1, COL5A3, COL6A5, COL9A3, COLEC12, COLGALT1, COMMD4, COMP, COMT, COP1, COQ8A, COQ8B, CORIN, CORO1B, CORO6, CORO7, COXFA4L3, CPA3, CPAMD8, CPAP, CPS1, CPTP, CPVL, CRABP1, CRABP2, CRACR2B, CRB3, CREB3L4, CRIP2, CRLF1, CRLF2, CRLF3, CRTC1, CRYBB3, CRYBG3, CSF2RB, CSGALNACT2, CSNK1G3, CSNK2A2, CSNK2A3, CSPG4, CSRNP2, CSRP1, CST3, CTDSP1, CTIF, CTNNBIP1, CTNNBL1, CTSD, CTSK, CTSO, CTU2, CUTC, CWC15, CWC22, CWF19L2, CXCL12, CXCL14, CXCL9, CXCR4, CXCR6, CXXC5, CYB561D2, CYB5D2, CYB5R3, CYBB, CYGB, CYLD, CYP27A1, CYP2A13, CYP2W1, CYP51A1, CYP7B1, CYRIB, CYSLTR1, CYSLTR2, CYSTM1, CYTH4, CYTIP, CYTL1, D2HGDH, DAB2IP, DAG1, DAGLA, DAPK3, DAZAP1, DBN1, DCAF1, DCHS2, DCLK1, DCXR, DDIT4, DDX10, DDX42, DDX46, DDX60, DECR2, DEF8, DEGS2, DENND2B, DENND2D, DENND4A, DENND5B, DEPP1, DES, DGAT1, DGCR2, DHCR24, DHX29, DIO2, DIS3, DLG1, DLK2, DLL1, DMPK, DMWD, DNAAF5, DNAJA1, DNAJB12, DNAJB9, DNAJC2, DNAJC25, DNAJC30, DNAJC7, DNASE1L3, DNPH1, DNTTIP2, DOCK10, DOCK2, DOK6, DOK7, DONSON, DOT1L, DPM3, DPT, DSC2, DSCAML1, DTX3L, DUS1L, DUS3L, DUSP8, DVL1, DYNC2I2, E2F3, E4F1, EAF2, ECD, ECH1, ECI1, ECPAS, ECSIT, EDC4, EDEM1, EDRF1, EEA1, EEF1D, EEF2, EEIG1, EEIG2, EFCAB5, EFHD1, EFNA5, EGFLAM, EHD2, EIF1, EIF2AK2, EIF2S2, EIF3A, EIF4A1, EIF4EBP1, EIF5B, ELF1, ELK4, ELMO3, ELN, ELOB, ELOVL4, EMC9, EMD, EML4, ENDOG, ENPEP, ENTPD2, ENTPD6, ENTPD7, EOLA1, EOLA2, EPDR1, EPHA6, EPHB3, EPN1, EPN3, EPSTI1, ERAP1, ERCC6, ERCC6L2, ERF, ERGIC1, ERN2, ERP27, ERP44, ESCO1, ESF1, ESPN, ESR1, ETV5, EVI2A, EVI2B, EXD3, EXOSC4, EXT1, EXT2, EYA3, EYS, F13A1, F2RL2, FAAH2, FAAP100, FAAP20, FADS3, FAF2, FAM107A, FAM111A, FAM131A, FAM174C, FAM234A, FAM50B, FAM53A, FAM53B, FAS, FASN, FASTK, FAT1, FAXDC2, FBRSL1, FBXL22, FBXL8, FBXO10, FBXO31, FBXW7, FCER1A, FCER1G, FCGR2B, FCGR2C, FCHO1, FCHSD2, FCMR, FCRL5, FCSK, FERRY3, FEZ2, FGF1, FGF12, FGFRL1, FHIP1B, FHOD1, FIBIN, FIS1, FITM2, FKBP1A, FKBP5, FKBP8, FKTN, FLNA, FLNB, FLNC, FLRT2, FLT3, FMO5, FNBP4, FOS, FOSB, FOXP4, FPR3, FREM1, FRMD4B, FSAF1, FSIP2, FSTL3, FURIN, FUT6, FUT8, FYB1, FYN, FZD7, FZR1, G6PC3, GAA, GAB3, GABRA2, GADD45G, GADD45GIP1, GALNS, GALNT1, GALNT15, GALNT17, GAMT, GANC, GAS2L1, GAS6, GBP1, GBP4, GCAT, GCHFR, GCOM1, GCSAM, GET4, GFER, GFI1, GFUS, GGT5, GGT7, GHDC, GIGYF2, GLI2, GLIS2, GMEB1, GMEB2, GMFG, GMPR, GNA11, GNAO1, GNB2, GNL2, GNL3, GNMT, GNPDA1, GNPTAB, GNPTG, GOLGA4, GOLGA5, GOLIM4, GON4L, GORAB, GORASP1, GP2, GPAA1, GPATCH1, GPATCH4, GPATCH8, GPNMB, GPR132, GPR137B, GPR171, GPR183, GPR34, GPR55, GPR65, GPR85, GPRC5C, GPRIN2, GPRIN3, GPS1, GPSM1, GPT, GPX3, GRAMD2A, GRAP2, GREM1, GRHPR, GRIA3, GRIN2B, GRINA, GRIP1, GSAP, GSDMB, GSDMC, GSN, GSTA4, GSTP1, GTF2B, GTF2E1, GTF2E2, GTF2H1, GTF3C3, GTPBP6, GUK1, H1-0, H2AJ, H6PD, HACL2, HAGH, HAP1, HAS2, HAS3, HAUS6, HAVCR2, HCAR2, HCFC1, HCK, HCLS1, HDAC11, HDAC3, HDAC5, HDAC7, HDAC9, HDC, HDX, HEATR5B, HELB, HENMT1, HERC1, HERPUD2, HES6, HGF, HHIP, HID1, HIF3A, HIP1R, HIVEP1, HIVEP2, HLA-DMB, HLA-DPA1, HLA-DPB1, HLA-DRA, HMBOX1, HMCN1, HMG20A, HMGCLL1, HMGN1, HMGN4, HMGXB4, HNRNPD, HOGA1, HOMEZ, HOPX, HPGDS, HPS6, HS1BP3, HS6ST3, HSD11B2, HSF1, HSF4, HSP90B1, HSPA13, HSPA1A, HSPB7, HSPG2, HUNK, HUS1, IBA57, ICAM5, ICE1, ID3, IDO1, IDUA, IFI16, IFI44, IFIH1, IFNGR1, IFT43, IGDCC4, IGF2BP3, IGFBP2, IGFBP5, IGSF1, IGSF8, IGSF9B, IKZF1, IKZF3, IL10RA, IL12RB1, IL12RB2, IL17RD, IL18R1, IL1RN, IL21R, IL22RA1, IL2RG, IL32, IL33R, IL7R, IMPA2, IMPDH1, INF2, ING2, ING3, INO80, INO80E, INPP1, INPP5D, INPP5E, INTS1, INTS11, INTS13, INTS7, IQSEC1, IRAK4, IRF1, IRF2BPL, IRF4, IRF8, ISG20L2, ISYNA1, ITCH, ITGA10, ITGA4, ITGA7, ITGAE, ITGAL, ITGAX, ITGB4, ITGB5, ITGB7, ITIH5, ITK, ITPK1, ITSN2, IWS1, JADE1, JAG2, JAK3, JAKMIP2, JAML, JCHAIN, JMJD4, JMJD7-PLA2G4B, JMJD8, JPH2, JRK, JUN, KANK2, KANK3, KAT5, KAT6A, KBTBD8, KCNA2, KCNA3, KCNAB1, KCNB1, KCNJ15, KCNJ16, KCNJ5, KCNK5, KCNQ1, KCTD16, KDM4B, KDM4C, KDM5A, KDM5B, KEAP1, KEL, KHDRBS2, KIF1C, KIT, KLC1, KLF15, KLF9, KLHL20, KLHL21, KLHL22, KLHL25, KLHL26, KLHL29, KLK11, KLRB1, KLRC1, KMT2A, KNTC1, KPNB1, KRABD2, KRCC1, KRIT1, KRT10, KRT7, KYAT1, L3MBTL3, LAIR1, LAMA2, LAMA5, LAMB2, LAMC3, LAMP3, LAPTM5, LARGE2, LARP7, LAX1, LCK, LCNL1, LCP1, LCP2, LDHD, LDLRAD2, LDOC1, LENG8, LEO1, LFNG, LGI2, LGI4, LGR6, LILRB1, LILRB4, LIMA1, LIMS2, LINS1, LLGL1, LLGL2, LMF1, LMF2, LMOD1, LMTK1, LMTK3, LNX2, LOC102723407, LPXN, LRAT, LRCH4, LRFN5, LRIF1, LRP3, LRP5, LRPAP1, LRRC14, LRRC20, LRRC3, LRRC45, LRRC61, LRRC7, LRRN1, LRTM3, LSG1, LSM12, LSM14B, LSS, LTBP4, LTV1, LUC7L3, LUM, LUZP2, LY6E, LY9, LY96, LYNX1, LZTR1, LZTS2, M6PR, MACO1, MAF, MAFK, MALT1, MAMDC2, MAN1A2, MAN2B2, MAN2C1, MANF, MAP1S, MAP2K3, MAP2K7, MAP3K1, MAP4K1, MAP4K4, MAST2, MATN2, MAU2, MBD2, MBD3, MBD4, MC1R, MCF2L, MCF2L2, MCIDAS, MCL1, MCPH1, MCRIP1, MCRIP2, MCUB, MDM4, ME2, MED1, MED13, MED15, MED16, MED25, MED29, MED4, MEGF10, MEGF6, MEI1, MESP1, METRN, METTL26, METTL27, METTL8, METTL9, MEX3C, MFGE8, MGA, MGAT4C, MGLL, MGRN1, MIB2, MICALL2, MIDEAS, MIEF2, MIF4GD, MIS18BP1, MITD1, MKNK2, MLLT1, MLLT11, MLPH, MLST8, MLXIP, MLXIPL, MMAA, MMAB, MMEL1, MMP15, MNMIP1, MOB2, MOB3C, MOGS, MORC3, MORF4L1, MOSPD3, MPEG1, MPG, MPHOSPH10, MPHOSPH6, MPRIP, MPST, MRC1, MRGPRF, MROH1, MRPL32, MRPL34, MRPL53, MRPL55, MS4A2, MS4A4A, MS4A6A, MS4A7, MSANTD3, MSL2, MSLN, MSR1, MSRB1, MST1, MT-ATP6, MT-ATP8, MT-CO1, MT-CO2, MT-CO3, MT-CYB, MT-ND1, MT-ND2, MT-ND3, MT-ND4, MT-ND4L, MT-ND5, MT-ND6, MTA1, MTCL2, MTCP1, MTDH, MTERF3, MTHFSD, MTIF2, MTIF3, MTMR1, MTO1, MTPAP, MTRES1, MTRR, MTURN, MUC1, MUC13, MUC5B, MUS81, MVK, MXD3, MXD4, MXRA5, MYCBP2, MYD88, MYG1, MYH9, MYL9, MYLK3, MYO16, MYO1C, MYO1G, MYO3B, MYO5A, MZB1, N4BP2, NAA10, NAA35, NAAA, NAALAD2, NACAD, NACC2, NADK, NAGK, NAGLU, NALF1, NAPRT, NAT10, NAV1, NCAPH2, NCBP1, NCF4, NCKAP1L, NCKAP5, NCKIPSD, NCLN, NCOA1, NCOA3, NCOA7, NCOR1, NCOR2, NDUFA13, NDUFS7, NDUFS8, NDUFV1, NECAB3, NEDD4L, NEIL1, NELFB, NEMF, NF1, NFATC1, NFATC3, NFE2L1, NFE2L2, NFE2L3, NFIC, NFIL3, NFKBIZ, NFYA, NGLY1, NHERF2, NID1, NIF3L1, NINJ1, NIPBL, NISCH, NKD1, NLGN4Y, NLN, NLRC3, NLRP3, NLRX1, NME3, NME4, NOC3L, NOC4L, NOL10, NOL11, NOL8, NOP58, NOXA1, NPAS2, NPAT, NPDC1, NPHP4, NPRL3, NPTX2, NPTXR, NR1D2, NR1H2, NR1H3, NRAS, NRBF2, NRDC, NREP, NRIP1, NRL, NSD1, NSMAF, NSMF, NSRP1, NSUN2, NSUN4, NSUN5, NSUN6, NT5C2, NT5DC3, NTM, NTN1, NUBP2, NUCLEOLIN, NUDCD1, NUDT16L1, NUGGC, NUMA1, NUMBL, NUP153, NUP160, NUP37, NUP98, NVL, OAZ1, OBSL1, OIT3, OLFML2B, OPLAH, ORC2, OSBPL11, OSBPL5, OSMR, OTOGL, OTUB2, OTULINL, OVOL2, OXCT1, OXLD1, P2RX1, P2RY14, P4HA2, P4HTM, PACC1, PACS2, PACSIN2, PAK1, PAK1IP1, PAK4, PALB2, PALM, PALS1, PAM16, PANX2, PAPOLG, PAQR4, PAQR5, PARG, PARN, PARP14, PARP15, PARP2, PARP9, PARVG, PATJ, PATL1, PAXBP1, PAXIP1, PBDC1, PC, PCDH1, PCDHAC2, PCF11, PCIF1, PCK2, PCNX1, PCNX3, PCYT2, PDCD1LG2, PDCD4, PDE3B, PDE4B, PDE4DIP, PDE6D, PDK1, PDK2, PDK4, PDLIM4, PDLIM7, PDS5A, PDXK, PENK, PEPD, PER1, PER3, PEX16, PEX5, PGAP3, PGAP6, PGP, PHACTR3, PHC2, PHETA1, PHF11, PHF14, PHTF2, PI15, PIAS3, PIAS4, PICK1, PIDD1, PIGG, PIGQ, PIGZ, PIK3CG, PIKFYVE, PIM2, PIM3, PIN1, PIN4, PINK1, PIP5K1C, PITPNC1, PITPNM1, PITPNM3, PKD1, PKIB, PLA2G4C, PLAAT3, PLAGL1, PLCD1, PLCD3, PLCG2, PLCXD2, PLEC, PLEK, PLEKHA2, PLIN4, PLIN5, PLPP2, PLRG1, PLXDC1, PLXNA1, PLXNB1, PLXNB2, PLXNB3, PLXNC1, PNCK, PNISR, PNKD, PNN, PNPLA2, PNPLA6, PNPLA7, PODNL1, POGLUT2, POLB, POLD1, POLD2, POLE2, POLR1D, POLR2E, POLR2L, POLR3A, POLR3H, POMGNT2, POMT1, POMT2, POU2F2, PPDPF, PPIG, PPIL4, PPM1D, PPP1R12C, PPP1R14A, PPP1R16A, PPP1R37, PPP2R1A, PPWD1, PRDM1, PRDM16, PRDX6, PRELP, PRICKLE4, PRKCH, PRKCQ, PRMT7, PRNP, PROSER1, PRP4K, PRPF18, PRPF3, PRPF38A, PRPF38B, PRPF40A, PRR12, PRR14L, PRR15L, PRRC2A, PRRC2C, PRSS8, PRTG, PRUNE2, PRX, PSCA, PSKH1, PSMC6, PSME1, PSME4, PSPC1, PSTPIP2, PTGS2, PTHLH, PTN, PTOV1, PTPN2, PTPN22, PTPN7, PTPN9, PTPRC, PTPRN2, PTPRS, PTPRU, PTTG1IP, PUM3, PUS7, PUSL1, PWWP2B, PXDN, PXDNL, PXMP4, PXN, PYCR3, PYGB, PYHIN1, QSOX1, QTMAN, QTRT2, R3HDM1, R3HDM2, RAB11B, RAB11FIP3, RAB11FIP5, RAB13, RAB1B, RAB26, RAB30, RAB37, RAB4B, RABEP1, RABEP2, RABL6, RAC3, RAD18, RAD23A, RADIL, RALGAPB, RAP1GAP, RAPGEF5, RARS1, RARS2, RASAL3, RASGRP1, RASSF7, RAVER1, RBBP6, RBBP8, RBBP8NL, RBIS, RBM10, RBM14, RBM17, RBM22, RBM25, RBM26, RBM48, RBMX2, RBP1, RBP5, RC3H2, REEP6, REL, RELL2, REPIN1, RESF1, RETREG1, REV1, REXO1, REXO2, RFC1, RFFL, RFNG, RFX1, RFX5, RFX7, RGS1, RGS10, RGS3, RHBDD2, RHBDD3, RHBDF1, RHEX, RHOB, RHOBTB2, RHOBTB3, RHOC, RHOH, RHOT2, RIC1, RIGI, RILP, RINT1, RIOK1, RIPK2, RMC1, RNASE6, RNF111, RNF122, RNF123, RNF126, RNF149, RNF168, RNF169, RNF185, RNF187, RNF2, RNF213, RNH1, RNPEPL1, ROBO1, ROBO2, RORC, RPAP2, RPH3AL, RPL23, RPL24, RPL26, RPL29, RPL36AL, RPL5, RPL6, RPP25L, RPS19BP1, RPS24, RPS25, RPS27A, RPS4X, RPS6, RPS6KA2, RPS6KC1, RPTOR, RRAGB, RRAS, RSF1, RSL1D1, RSRC2, RTCA, RTF1, RTKN2, RTL8C, RTN2, RTN4RL1, RUFY4, RUSC1, RUSC2, RUSF1, RXRA, S100A8, S100A9, SACK1E, SAMD9, SAMD9L, SAMSN1, SAP30, SAPCD2, SASH3, SAT1, SBF1, SCAF1, SCAF11, SCAF8, SCAMP4, SCAND1, SCAP, SCAPER, SCARA3, SCARF2, SCEL, SCGB3A1, SCML4, SCN2A, SCNN1A, SCNN1B, SCNN1D, SCRIB, SCUBE1, SDAD1, SDCCAG8, SDR39U1, SDR42E1, SEC11A, SEC14L2, SEC14L5, SEC16A, SEL1L, SELENBP1, SELENON, SEMA3B, SEMA7A, SERHL2, SERINC2, SERPINB1, SERPINB4, SERPINB9, SETD2, SETD5, SETDB1, SETDB2, SETX, SF3A2, SF3B1, SFMBT2, SFPQ, SFRP2, SFRP4, SFXN5, SGCA, SGIP1, SGMS1, SGSH, SGSM3, SH2D2A, SH2D3A, SH3KBP1, SHARPIN, SHMT1, SHROOM2, SIGLEC6, SIPA1L2, SIPA1L3, SIVA1, SIX2, SKAP1, SLA, SLA2, SLAMF1, SLAMF6, SLAMF7, SLAMF8, SLC10A7, SLC16A14, SLC18A2, SLC19A1, SLC1A5, SLC20A2, SLC22A17, SLC22A23, SLC23A1, SLC24A3, SLC25A1, SLC25A10, SLC25A22, SLC25A25, SLC25A29, SLC25A39, SLC25A4, SLC25A6, SLC26A4, SLC26A7, SLC27A1, SLC27A3, SLC29A1, SLC29A2, SLC2A4RG, SLC2A5, SLC2A8, SLC33A2, SLC35G1, SLC38A10, SLC39A13, SLC43A2, SLC44A1, SLC44A2, SLC45A4, SLC48A1, SLC49A3, SLC4A2, SLC4A3, SLC66A2, SLC67A1, SLC6A1, SLC6A8, SLC6A9, SLC75A1, SLCO1C1, SLCO2B1, SLCO4A1, SLF2, SLFN12, SLFN12L, SLFN5, SLIT1, SLTM, SLX9, SMARCD2, SMC6, SMDT1, SMG1, SMPD1, SMPD4, SMTN, SMYD3, SNAP25, SNAP47, SNAPC2, SNED1, SNTA1, SNW1, SNX16, SNX17, SNX20, SNX21, SNX33, SOD3, SORBS3, SOS2, SOX13, SOX18, SOX4, SP1, SP140, SP140L, SPAST, SPATA25, SPATS2, SPECC1L, SPEG, SPG11, SPHK2, SPN, SPOCK1, SPOCK2, SPPL2B, SPRR3, SPRYD3, SPRYD4, SPSB3, SPTBN4, SREBF2, SRGN, SRPK1, SRPX2, SSBP3, SSBP4, SSH3, SSNA1, STAC3, STAMBP, STAMBPL1, STARD10, STARD5, STARD7, STAT1, STAT4, STK17B, STK25, STK38, STK4, STRN4, STUB1, STX3, STX6, STXBP2, SUB1, SUCNR1, SUMF2, SUN2, SUSD2, SUSD4, SUSD5, SYCP2L, SYCP3, SYDE1, SYNE4, SYNJ1, SYT1, SYT8, SYTL1, TACC2, TACO1, TADA2B, TAF1, TAF11, TAF2, TAF4B, TAF7, TAGAP, TAGLN, TANK, TAOK3, TAP2, TARS3, TASOR2, TBC1D10A, TBC1D10B, TBC1D16, TBC1D24, TBC1D2B, TBCCD1, TBCD, TBCE, TBK1, TBL3, TBX2, TBXAS1, TCAF2, TCEA2, TCEAL1, TCEAL3, TCEAL4, TCEAL8, TCERG1, TCF12, TCIM, TEC, TECPR1, TECPR2, TEFM, TEKTIP1, TELO2, TENM1, TEPSIN, TESPA1, TET1, TET2, TFCP2L1, TFEB, TFEC, TFRC, TGDS, TGFB1I1, TGFB3, TGFBI, TGFBR3, TGS1, THAP3, THAP4, THEM6, THEMIS, THOC1, THOC2, THOP1, THRA, THY1, TIGD5, TIMM13, TIMM17B, TIMM23B, TIMP4, TINAGL1, TIPRL, TJP3, TKFC, TLE2, TLK1, TLK2, TLN1, TLR3, TLR5, TLR7, TM7SF3, TMC8, TMCO6, TMED1, TMEM120A, TMEM129, TMEM134, TMEM150A, TMEM154, TMEM156, TMEM161A, TMEM175, TMEM176A, TMEM177, TMEM184A, TMEM184B, TMEM198, TMEM200A, TMEM201, TMEM204, TMEM238, TMEM25, TMEM26, TMEM61, TMEM8B, TMEM9, TMOD1, TMPRSS11A, TMPRSS11D, TMPRSS11E, TMSB4X, TMT1A, TNC, TNFRSF13C, TNFSF13, TNFSF13B, TNFSF14, TNFSF15, TNRC18, TNS1, TNS2, TNS3, TOB2, TOE1, TOM1, TOP1, TOP2B, TOPBP1, TOPORS, TOR2A, TP53BP2, TP53I13, TPCN1, TPCN2, TPM2, TPMT, TPR, TPRN, TPSAB1, TRA2A, TRABD, TRAF3IP3, TRAF7, TRAFD1, TRAM2, TREM2, TRIB1, TRIM21, TRIM22, TRIM28, TRIM3, TRIM31, TRIM33, TRIM35, TRIM38, TRIM44, TRIM47, TRIM5, TRIM69, TRIOBP, TRIP11, TRMT11, TRMT6, TRMT61A, TRNT1, TRO, TRPM3, TRPM4, TRPM6, TRPS1, TRPT1, TRPV3, TRPV4, TSC2, TSHZ1, TSKU, TSLIG1, TSNARE1, TSPAN4, TSPAN9, TSR3, TST, TSTD1, TSTD2, TTC1, TTC13, TTC17, TTF1, TUBGCP6, TUG1, TUT1, TUT4, TUT7, TWF2, TXLNG, TXNDC5, TYW5, U2SURP, UBALD1, UBASH3A, UBE2G1, UBE2H, UBE2J1, UBE2J2, UBE2Q1, UBE2Z, UBR5, UBTD1, UBXN4, UBXN6, UBXN7, UCK1, UCKL1, UFD1, UGGT1, UGT1A10, UGT1A9, UIMC1, ULK1, UNC13A, UNC13C, UNC45A, UNC45B, UNC93B1, UNG, UPF2, UPF3B, UPK3B, UQCC3, UQCRB, URI1, USH2A, USP37, USP48, USP50, USP7, USP8, UTP14A, UTP14C, UTP18, UTP20, UTP25, UTP3, UTP6, VASH2, VASN, VCAM1, VCAN, VEGFD, VGLL4, VILL, VPS28, VPS37C, VPS45, VPS51, VPS8, VSIG10L, VSIR, VSTM2L, VWA1, VWA2, VWA5A, WAPL, WARS1, WASHC5, WBP1L, WBP2, WDFY4, WDR13, WDR18, WDR3, WDR7, WDR70, WDR81, WDR90, WFIKKN1, WFS1, WIPF1, WIZ, WNT9A, WRN, WSCD2, WTAP, WWP1, WWP2, XAB2, XAF1, XKRX, XRCC3, XRN1, XRN2, XYLT2, YDJC, YIPF2, YLPM1, YPEL1, YTHDC1, YWHAB, ZBED1, ZBP1, ZBTB1, ZBTB11, ZBTB14, ZBTB16, ZBTB2, ZBTB24, ZBTB35, ZBTB4, ZBTB42, ZBTB45, ZBTB46, ZBTB47, ZBTB48, ZBTB49, ZBTB6, ZBTB7B, ZC3H12D, ZC3H15, ZC3H3, ZC3H7A, ZCCHC7, ZDHHC1, ZDHHC14, ZDHHC8, ZER1, ZFC3H1, ZFHX3, ZFP1, ZFP28, ZFP37, ZFP62, ZFPL1, ZFTRAF1, ZFY, ZFYVE21, ZHX3, ZIK1, ZMYM1, ZMYM4, ZMYM5, ZNF101, ZNF12, ZNF140, ZNF146, ZNF169, ZNF175, ZNF180, ZNF182, ZNF184, ZNF189, ZNF195, ZNF197, ZNF205, ZNF213, ZNF215, ZNF217, ZNF219, ZNF222, ZNF227, ZNF256, ZNF26, ZNF267, ZNF268, ZNF284, ZNF300, ZNF304, ZNF311, ZNF32, ZNF324, ZNF35, ZNF358, ZNF404, ZNF407, ZNF408, ZNF41, ZNF43, ZNF430, ZNF431, ZNF444, ZNF446, ZNF45, ZNF467, ZNF468, ZNF480, ZNF501, ZNF502, ZNF506, ZNF511, ZNF516, ZNF517, ZNF518B, ZNF519, ZNF524, ZNF530, ZNF543, ZNF544, ZNF550, ZNF558, ZNF561, ZNF567, ZNF574, ZNF576, ZNF583, ZNF598, ZNF613, ZNF614, ZNF616, ZNF621, ZNF623, ZNF628, ZNF638, ZNF649, ZNF696, ZNF703, ZNF707, ZNF721, ZNF75A, ZNF761, ZNF764, ZNF782, ZNF787, ZNF79, ZNF791, ZNF805, ZNF823, ZNF831, ZNF836, ZNF845, ZNF85, ZNF92, ZPR1, ZRSR2, ZSCAN12, ZSCAN18, ZSCAN20, ZSCAN29, ZSCAN30, ZSCAN32, ZSCAN9, ZSWIM6, ZXDC, ZYG11A, ZYX
Column: 00354-2023.SUPPLEMENT.xlsx-Table_S3-Unnamed_1

Genes (37): ADGRG5, BOK, CAMK4, CCL5, CCR2, CD244, CD3D, CD52, CLEC10A, COL3A1, CYBB, DAAM2, FCER1A, FLNC, FOXN4, GPRIN3, HSD11B2, IDO1, ITGA4, ITK, JCHAIN, KCNA3, LY9, MARCHF1, MMP28, MPEG1, NCKAP1L, PARVG, PIK3CG, SKAP1, SPN, SUSD5, TFCP2L1, THEMIS, TMC8, UBASH3A, WDFY4
Column: 00354-2023.SUPPLEMENT.xlsx-Table_S4-Table_S4_Genes_that_were_considered_responsive_after_six_months_of_ICS_usage_and_were_part_of_the_preliminary_sCOPD_signature

Genes (39): ADGRG5, BOK, CAMK4, CCL5, CCR2, CD244, CD3D, CD52, CLEC10A, COL3A1, CYBB, DAAM2, FCER1A, FCGR2C, FLNC, FOXN4, GPRIN3, HSD11B2, IDO1, ITGA4, ITK, JCHAIN, KCNA3, LY9, MARCHF1, MMP28, MPEG1, NCKAP1L, NCOR2, PARVG, PIK3CG, SKAP1, SPN, SUSD5, TFCP2L1, THEMIS, TMC8, UBASH3A, WDFY4
Column: 00354-2023.SUPPLEMENT.xlsx-Table_S4-Unnamed_1

Genes (177): AADAC, ABCA12, ABCB1, ACP5, ADAMTS15, ADAMTSL4, ADAT3, ADGRF5, ADGRG2, ALOX15B, ANLN, ANXA6, APOBEC3B, ASB2, ATP10B, B3GAT1, B3GNT6, BDNF, BHLHA15, BMAL2, BMP6, BPIFB2, BTG2, C1QA, C1QB, CA12, CALML3, CCDC85B, CCN1, CD5, CDC20B, CEACAM5, CEMIP, CEP55, CH25H, CLCA4, CNTN4, COCH, COL6A2, CPED1, CTSW, CX3CR1, CYP2A6, CYP3A5, DCN, DEFB1, DKK1, DLC1, DNAJC5B, DOK2, DPF1, DSG3, DUSP1, DUSP5, EGR1, EGR2, EPB41L2, EPS8L3, FAM222A, FCGR3A, FN1, FNDC10, FOS, FOXA2, FOXM1, FRMD4A, FXYD6, GCNT3, GEM, GGTA1, GPR174, GPR37, HEMGN, HJURP, HLA-DOA, HLA-DQA1, HMCN2, HS3ST3A1, HSD17B13, IER5L, IGFBPL1, IL1RN, IL20RB, JAKMIP2, JAML, KCNJ5, KMO, KRT13, LEPR, LGALS1, LIF, LOXHD1, LRRC63, LST1, LTF, LY6D, LYPD3, MARCO, MELK, MESP1, MEX3D, MGP, MS4A7, MSR1, MSRB3, MUC12, MX2, MYRF, NCBP2L, NETO2, NICOL1, NLRC3, NMNAT2, NMU, NPR3, NR4A1, NR4A2, NR4A3, OAS3, P2RY10, PADI1, PBK, PCDHB10, PCDHB16, PCDHB9, PCSK1N, PCSK9, PDE6A, PECAM1, PHLDA2, PLAG1, PLD4, PRR7, PTHLH, PTPRO, RAB5IF, RASD1, RET, RIPOR3, SCD, SCEL, SCG3, SEMA3E, SERPINB5, SGCE, SLC47A1, SLC5A5, SLC5A7, SMPDL3B, SNTG2, SOCS1, SPARC, SPARCL1, SPTSSB, SYT13, SYT5, TCN1, TEX55, TIPE2, TLL1, TLR10, TMC7, TMEM132B, TMEM160, TMEM178B, TNFRSF18, TRPV2, TTN, TWIST1, UBE2C, UPK1B, VEGFA, WDR72, ZAP70, ZC3H12B, ZNF208, ZNF831
Column: 00354-2023.SUPPLEMENT.xlsx-Table_S5-Table_S5_Genes_that_were_considered_unique_for_sCOPD_and_not_influenced_by_cell_populations_or_ICS; 00354-2023.SUPPLEMENT.xlsx-Table_S5-Unnamed_6

Genes (82): ACP5, ADAT3, ANXA6, ATP10B, B3GNT6, BDNF, BHLHA15, BMP6, BPIFB2, C1QA, C1QB, CCDC85B, CDC20B, CEACAM5, CH25H, COCH, CPED1, CX3CR1, DCN, DPF1, DUSP1, DUSP5, EGR1, EPB41L2, EPS8L3, FAM222A, FN1, FOS, FRMD4A, GCNT3, GEM, GGTA1, GPR174, HEMGN, HLA-DOA, HLA-DQA1, HMCN2, HS3ST3A1, HSD17B13, IER5L, IGFBPL1, KCNJ5, LEPR, LGALS1, LOXHD1, LTF, MESP1, MEX3D, MGP, MS4A7, MSR1, MUC12, MX2, MYRF, NMNAT2, NR4A1, NR4A2, OAS3, P2RY10, PADI1, PCSK1N, PDE6A, PECAM1, PRR7, PTPRO, RET, SCD, SCG3, SEMA3E, SLC47A1, SLC5A5, SMPDL3B, SOCS1, SPARC, SPARCL1, SYT5, TLR10, TMEM132B, TMEM160, TNFRSF18, TWIST1, VEGFA
Column: 00354-2023.SUPPLEMENT.xlsx-Table_S7-Table_S7_Replication_of_the_genes_unique_for_sCOPD_in_matched_nasal_brushings_and_an_independent_nasal_brushings_dataset; 00354-2023.SUPPLEMENT.xlsx-Table_S7-Unnamed_1

Genes (101): ABCB1, ACP5, ADAMTS15, ADAMTSL4, ADGRF5, ALOX15B, ANLN, ANXA6, B3GAT1, B3GNT6, BDNF, BMP6, BTG2, C1QA, C1QB, CA12, CCN1, CD5, CDC20B, CEACAM5, CEP55, COL6A2, CX3CR1, CYP2A6, CYP3A5, DCN, DKK1, DOK2, DUSP1, DUSP5, EGR1, EGR2, FCGR3A, FN1, FOS, FOXA2, FOXM1, FRMD4A, GCNT3, GEM, GPR174, GPR37, HJURP, HLA-DOA, HLA-DQA1, IER5L, IL1RN, IL20RB, JAML, KMO, LEPR, LGALS1, LIF, LTF, MARCO, MELK, MEX3D, MGP, MS4A7, MSR1, MUC12, MX2, MYRF, NCBP2L, NR4A1, NR4A2, NR4A3, OAS3, P2RY10, PBK, PCSK1N, PCSK9, PECAM1, PHLDA2, PLD4, PTHLH, PTPRO, RET, SCEL, SCG3, SEMA3E, SERPINB5, SGCE, SLC47A1, SLC5A5, SNTG2, SOCS1, SPARC, SPARCL1, SYT13, SYT5, TCN1, TLL1, TMC7, TNFRSF18, TRPV2, TTN, TWIST1, UBE2C, VEGFA, ZAP70
Column: 00354-2023.SUPPLEMENT.xlsx-Table_S9-Table_S9_Connections_between_the_genes_of_the_sCOPD_gene_signature

Paper: PMC10680034 (part 2 of 2)
